Paper: PMC2722711
Source: Rummagene, which extracts columns of genes from supplementary tables. Genes are given as human symbols even where the study used another organism, and not in the table's order.

Column: mv-v15-1521.nxml--Gene
Caption: were sequenced using BigDye terminator v3.1 cycle sequencing kit (Applied Biosystems) and specific primers (**Table 2**)  Specific primers for direct sequencingCRYAACRYABCRYGCCRYGDMAF
Genes (5): CRYGD, CRYGC, CRYAA, CRYAB, MAF
